Paper: PMC3568709
Source: Rummagene, which extracts columns of genes from supplementary tables. Genes are given as human symbols even where the study used another organism, and not in the table's order.

Column: 1750-1172-7-70-S10.pdf-0-Unnamed_0
Caption: 2.6-fold in the aorta of SD120 compared to controls (Figure 5A and Additional file **10**)  Additional file 10Table S5: Gene expression changes of atherosclerosis-related genes in SMARCAL1-deficient aorta determined by the Atherosclerosis RT2 ProfilerTM PCR Array relative to control aorta  Click here for file
Genes (34): ABCA1, ACE, APOA1, APOB, APOE, BAX, BCL2, BCL2A1, BCL2L1, BID, BIRC3, CCL2, CCL5, CCN2, CCR1, CCR2, CD44, CDH5, CFLAR, COL3A1, CSF1, CSF2, EGR1, ELN, ENG, FABP3, FAS, FGA, FGF2, FN1, HBEGF, ICAM1, IFNAR2, PLIN2

Column: 1750-1172-7-70-S10.pdf-2-ITGA2
Genes (38): ITGA5, ITGAX, ITGB2, KDR, KLF2, LAMA1, LDLR, LIF, LPA, LPL, MMP1, MMP3, MSR1, NFKB1, NOS3, NPY, NR1H3, PDGFA, PDGFB, PDGFRB, PPARA, PPARD, PPARG, PTGS1, RXRA, SELE, SELL, SELPLG, SERPINB2, SERPINE1, SOD1, SPP1, TGFB1, TGFB2, THBS4, TNC, TNF, TNFAIP3

Column: 1750-1172-7-70-S12.pdf-0-Tissue_and_Gene
Caption: JUN, and TNF was increased 9.9-, 4.2- and 3.0-fold, respectively, in the aorta of SD**12**  Additional file 12Table S6: Gene expression analysis of transcriptional activators and repressors of ELN in SMARCAL1-deficient aorta and lung determined by qRT-PCR relative to control aorta and lung  Click here for file
Genes (13): CEBPB, FGF2, FOS, FOSL1, IGF1, JUN, MYBL2, NFIX, RELA, SP1, SP3, TGFB1, TNF
